Gene lists read by software from the paper's tables and supplementary files (Rummagene). Names were converted to human gene symbols, whatever the organism studied; row order is not kept.

Genes (5): FZD1, SENP5, CPLX1, DDX3Y, GRIA1
Column: 41598_2022_4800_MOESM10_ESM.xlsx-Sheet1-geneID
Caption: Supplementary Information 10

Genes (5): SEMA4G, GRIA1, FZD1, CPLX1, SHC4
Column: 41598_2022_4800_MOESM12_ESM.xlsx-Sheet1-geneID
Caption: Supplementary Information 12

Genes (7): FZD1, CADM2, GRIA1, SENP5, STK11IP, CPLX1, NECAB1
Column: 41598_2022_4800_MOESM9_ESM.xlsx-Sheet1-geneID
Caption: Supplementary Information 9

Paper: PMC8763866
